Paper: PMC11665378
Source: Rummagene, which extracts columns of genes from supplementary tables. Genes are given as human symbols even where the study used another organism, and not in the table's order.

Column: main.nxml-Table_1-Associated_Targeting
Genes (5): CELF2, METTL3, NQO1, VEGFA, XPR1
